Paper: PMC6980793
Gene lists read by software from the paper's tables and supplementary files (Rummagene). Names were converted to human gene symbols, whatever the organism studied; row order is not kept.

Column: NIHMS1542659-supplement-Sup_tab4.xlsx-DEGs-Unnamed_5; NIHMS1542659-supplement-1542659_Sup_Tabs.xlsx-DEGs-Unnamed_5
Caption: next identified DEGs of each cluster in AD with TREM2 CV compared with controls (**Supplementary Table 4**)
Genes (40): ANLN SPARCL1 MT-ND3 SAMD4B VSNL1 STMN4 BTG2 SPP1 COXFA4 KLF9 SEMA3B CCP110 SLC5A3 MID1IP1 ZFP36 STMN2 MT-CYB RBM48 ENOSF1 CPM RTN1 TMSB10 SLC38A2 LDB3 MOG SNCB ZNF708 CA2 NRGN UCHL1 YWHAH CHN1 FBXO7 HP1BP3 GINM1 SELENOP TLE4 SVEP1 PEX5L USP31

Column: NIHMS1542659-supplement-Sup_tab4.xlsx-DEGs-Unnamed_12; NIHMS1542659-supplement-1542659_Sup_Tabs.xlsx-DEGs-Unnamed_12
Caption: next identified DEGs of each cluster in AD with TREM2 CV compared with controls (**Supplementary Table 4**)
Genes (16): SELENOP DHCR24 SLC38A2 QDPR STMN4 SEMA3B ZNF708 PPA1 AZGP1 SPP1 S100A6 RBM48 CA2 MID1IP1 MT-ND3 PDIA2

Column: NIHMS1542659-supplement-Sup_tab4.xlsx-DEGs-Unnamed_26; NIHMS1542659-supplement-1542659_Sup_Tabs.xlsx-DEGs-Unnamed_26
Caption: next identified DEGs of each cluster in AD with TREM2 CV compared with controls (**Supplementary Table 4**)
Genes (8): MAP1B MT-ATP6 PTGDS MT-ATP8 COXFA4 MT-ND3 NEFH PLP1

Column: NIHMS1542659-supplement-Sup_tab4.xlsx-DEGs-Unnamed_40; NIHMS1542659-supplement-1542659_Sup_Tabs.xlsx-DEGs-Unnamed_40
Caption: next identified DEGs of each cluster in AD with TREM2 CV compared with controls (**Supplementary Table 4**)
Genes (75): CADPS H3-3B MT1F RASD1 ELL2 JUNB CHI3L1 LDLR GPCPD1 SLC43A2 NAMPT OSMR KCNJ10 PLSCR1 HILPDA CXCL10 COLEC12 SCARA3 ADM RALGDS TNFAIP2 ICAM1 IFITM3 SLC25A37 MAOB AHCYL1 PPDPF IRAG1 SLC5A3 CD44 GLRX CCL2 RANBP3L NCAN GADD45B CSRP1 SORBS1 CHI3L2 CEBPD KIAA0930 FN1 EFEMP1 WARS1 SOCS3 C1RL F3 SOD2 C3 ZFP36 NR2F1 C1S SERPINA3 SLC1A3 GADD45A PFKP HMGN3 MAPRE2 DEPP1 TMBIM1 HLA-B YBX3 MT1G PDE4DIP FAM20C TSC22D1 CPNE8 SAA1 COL5A3 HLA-E SERPING1 FABP5 C1R SLC39A14 TPST1 ANGPTL4

Column: NIHMS1542659-supplement-Sup_tab4.xlsx-DEGs-Unnamed_47; NIHMS1542659-supplement-1542659_Sup_Tabs.xlsx-DEGs-Unnamed_47
Caption: next identified DEGs of each cluster in AD with TREM2 CV compared with controls (**Supplementary Table 4**)
Genes (92): MAF UCHL1 PSTPIP2 DIP2A MYO1G DDX3Y MT2A TBC1D4 CIMAP1B TYMP IL6ST CD81 P2RY12 RHOB IFI44L HP1BP3 APOE IFITM3 HRH2 GLDN HLA-DRA IFITM2 ATP5F1E ADAMTSL2 CD163 CHI3L1 BCL2A1 BLNK MAP3K8 TBC1D14 SLC7A5 CX3CR1 SLC2A3 PTPN2 HAMP LGALS1 IGSF6 GAPDH FTH1 CEBPA NAMPT RGS1 SCO2 VASH1 WARS1 IL1B SELPLG CYTL1 P2RX7 PARP14 BCO2 A2M SOCS6 TMT1A DDIT4 IRF8 H2BC18 TIAM1 ZFP36 VMP1 MT-CYB ITM2B SPATA6 CD74 ATG16L2 TLR4 ALDOA SPP1 GLIPR1 TMEM119 SLC4A7 VSNL1 PLD4 DOCK4 ATM S100A8 SLC25A37 ZFP36L2 HLA-DRB1 GADD45B PIM1 ANK2 GLUL SFMBT2 TREM2 S100A9 SORL1 SNAP25 CPED1 RTTN CXCL12 SLC11A1

Column: NIHMS1542659-supplement-Sup_tab4.xlsx-DEGs-Unnamed_54; NIHMS1542659-supplement-1542659_Sup_Tabs.xlsx-DEGs-Unnamed_54
Caption: next identified DEGs of each cluster in AD with TREM2 CV compared with controls (**Supplementary Table 4**)
Genes (29): NPTX2 VGF OLIG2 SNAP25 FOS COL9A1 HP1BP3 CCK TUBA1B SYT1 ARL4C BEST3 GFAP HAP1 GADD45B NLGN4Y PMP2 ZFP36 TMSB10 RAB3IP RDH10 SORBS1 CAMK2D BAALC APOE MT-ND3 TIMP3 VEGFA GALR1

Column: NIHMS1542659-supplement-Sup_tab4.xlsx-DEGs-Unnamed_61; NIHMS1542659-supplement-1542659_Sup_Tabs.xlsx-DEGs-Unnamed_61
Caption: next identified DEGs of each cluster in AD with TREM2 CV compared with controls (**Supplementary Table 4**)
Genes (21): VMP1 ADAMTS4 SNAP25 C1S PPDPF SLC1A7 SLC38A5 SLC16A1 SLC6A17 MT-ND3 ABCG2 COL4A2 F3 HERC2 SLC7A1 ADAMTS9 ELL2 COL4A1 PLP1 SLC5A3 CRISPLD2

Column: NIHMS1542659-supplement-Sup_tab4.xlsx-Micro0_Cluster_Marker-gene; NIHMS1542659-supplement-1542659_Sup_Tabs.xlsx-Micro0_Cluster_Marker-Unnamed_6
Caption: next identified DEGs of each cluster in AD with TREM2 CV compared with controls (**Supplementary Table 4**)
Genes (138): MXD4 TMEM119 RNASET2 ATP8B4 NUDT3 USP53 RYR1 GRID2 CYFIP1 CX3CR1 CD74 FAM149A USP6NL GPR34 OLR1 NLRP1 SPNS2 GAK STX7 FRMD4A STK17A MEF2A RASAL3 P2RY13 CD84 GSTM2 SRGAP2C DIP2A CSF2RA SLC4A7 ANKRD44 LPCAT2 ADAMTSL2 EPB41L2 KBTBD12 RIN2 HP1BP3 ADAP2 CSF1R ARHGAP22 LPAR6 ZFP36L2 CARD11 SNX29 RNF213 LRRK1 PNISR RSRP1 ZFHX3 DDX17 CACNA1A SIGLEC8 GLIPR1 MEF2C FOXN3 IGSF6 RCSD1 TIAM1 DENND11 CXCL12 OTULINL ATM VASH1 PDE3B TRAF3IP3 BHLHE41 SALL1 CSGALNACT1 A2M P2RY12 ITPR2 FMNL3 IL6ST TMT1A ADRB2 SFMBT2 LHFPL2 MCF2L TANC1 LILRB4 BLNK SOCS6 FCGRT APBB1IP ENTPD1 C3 MIS18BP1 IRF8 ATG16L2 FGD2 SRGAP2B ABCC4 EVL ADAM28 RESF1 SORL1 CELF2 CYTL1 SLC15A2 OGFRL1 PLXDC2 SRGAP2 IFNGR1 ITGAX TBC1D4 RGS12 SYNDIG1 PLD4 GLDN CPED1 AXL DOCK8 APPL2 CEBPA INPP5D ITM2B CTTNBP2NL MRC2 PALD1 HDAC9 SRRM2 APMAP SELPLG HPGDS CHI3L1 RTTN DHRS9 PRPF38B DOCK4 IL13RA1 BCO2 CCDC50 IL18 COL18A1 ST6GAL1 FOXP2 MAF CSF3R

Column: NIHMS1542659-supplement-Sup_tab4.xlsx-Micro1_Cluster_Marker-gene; NIHMS1542659-supplement-1542659_Sup_Tabs.xlsx-Micro1_Cluster_Marker-Unnamed_6
Caption: next identified DEGs of each cluster in AD with TREM2 CV compared with controls (**Supplementary Table 4**)
Genes (170): CDC37 RNF149 CLU HINT1 DUSP1 MCL1 CRYAB CALM2 MIF UQCRH SSH2 ZFP36L1 GAP43 VMP1 DDX21 RTN1 ALPK1 SCO2 DOK3 TPI1 ALOX5 SERPINI1 PCSK1N SNX10 OLFM1 TLR2 DPYD IL1B TUBB2A PIM1 BEX3 CALM3 ACER3 H2BC5 NAPB ENO2 ID2 MYO1G CFL1 SIGLEC10 HSPA1A MX2 PGK1 ZFP36 H1-3 TYMP KLF6 BEX1 S100A8 SNCB YWHAB TSPAN7 MDH1 SIGLEC9 STMN2 COX4I1 H2BC21 COX6A1 EML4 CDKN1A YWHAH CNBP PRDX5 CHN1 COX6C STMN1 HSP90AB1 MT1X GK WARS1 IFI44L PPIA ARHGAP24 PARP14 TSC22D1 UBC HAMP YWHAZ LIMK2 PLSCR1 DENND3 NDUFS5 YWHAG ENC1 NFKBIZ SLC2A3 SGK1 H2AC6 HRH2 FOS CIMAP1B RAB3A SLC25A37 MT3 RTN4 TAGLN3 SKP1 CD69 IARS1 SOD1 STX12 NEFM SLC11A1 LDHB RABGGTB COXFA4 TMEM59L EIF4A2 DDIT4 RGS16 RTN3 PRKACB DYNLL1 COX6B1 SERINC1 GADD45B CKB GABARAPL2 NRGN ALDOA MAP1B DSTN ANKRD22 BACH1 ZNG1E IFITM2 COX5B ATP1B1 RGS1 GPM6A DNM1 HSPA1B SLC7A5 IFI44 NAIP TBC1D8 SLC20A1 SPP1 BCL2A1 IL4R PEBP1 ADGRE2 SRSF2 PJA2 SRGN CH25H H2AC18 NEFL SPARCL1 RHOB SNRPN CALM1 IFITM3 UBL5 SLC1A3 NRCAM VSNL1 TNFSF13 THY1 GLUL NDRG4 SP100 GAPDH PTGDS PNMA2 HLA-DQB1 PSTPIP2 ITGAV PTPN2 PPA1

Column: NIHMS1542659-supplement-Sup_tab4.xlsx-Oligo0_Cluster_Marker-gene; NIHMS1542659-supplement-1542659_Sup_Tabs.xlsx-Oligo0_Cluster_Marker-Unnamed_6
Caption: next identified DEGs of each cluster in AD with TREM2 CV compared with controls (**Supplementary Table 4**)
Genes (56): LRP4 GLTP MOBP PIP4K2A HIP1 MT-ND2 NCAM1 SLC38A2 CPM CERCAM BOK TLE4 FLCN MYO10 HP1BP3 ITPKB ADARB2 RDX IGF1R SOX10 PHLPP1 MID1IP1 AZGP1 PCMTD2 TMT1A FCHSD2 SASH1 CSRP1 CCP110 THBS2 SUN2 CA2 ERMN PTMA CLCA4 SHTN1 CNP SRRM2 GNAO1 AGAP1 KDM5D KMT2A HIPK2 NDRG2 GPRC5B LIFR ZCCHC24 NPIPB5 TPPP FRYL PEX5L EDIL3 VEZF1 EPN2 SLC24A2 NFIX

Column: NIHMS1542659-supplement-Sup_tab4.xlsx-Oligo1_Cluster_Marker-gene; NIHMS1542659-supplement-1542659_Sup_Tabs.xlsx-Oligo1_Cluster_Marker-Unnamed_6
Caption: next identified DEGs of each cluster in AD with TREM2 CV compared with controls (**Supplementary Table 4**)
Genes (228): COX4I1 ABCA6 DPYD TUBA1B TMEM258 MAP2 ATP5MG ARF5 SLC9A9 VDAC1 RPS12 LUC7L2 UBL5 SPTAN1 GNG3 PAFAH1B1 PRDX2 ATP5F1E RTN3 MAPK10 ASPHD1 ALDOA IGSF11 HBS1L RAB6C GPM6A PJA2 SPATA6 SERINC1 S100B RPS14 RASSF4 PSRC1 RBM3 CHN1 COX7C CD46 SNCA AGTPBP1 MIF PPIA TMTC4 ENOSF1 SOD1 LDHA SNRPN CMTM5 PPP1R14A UBC ANK2 SPARC NDUFB11 SRP9 ZFP36 ATP5MF HSPA8 NDUFA5 GAPDH RHOB ATP5IF1 PDCD6IP ACTG1 PRDX5 CIRBP GABARAPL2 NDUFS5 RPS3A SUB1 BEX1 NBN PDIA2 DNM1L ELOB GABARAP DYNLL1 RPS13 BAALC CDH19 PARK7 IFI16 COX7A2 TMEM59L FBXO7 PFN2 BCAT1 LMBRD1 SLC1A2 IGSF8 MAP1LC3A PREPL SCG3 SNU13 YWHAB BTG2 PEBP1 UQCR10 SPOCK1 COX5A UBB CNPY2 CALM2 COX5B CALM3 CLDND1 ACTB G3BP2 MLLT11 RPL41 MAG TCEAL2 DDX24 SAMHD1 COX6A1 COX8A ZNF428 GNAS COX6B1 PNMA2 ENC1 IZUMO4 ATP6V0C TP53TG5 MEF2C NDUFAB1 LIMA1 SLC25A4 PCSK1N TUBA1A STMN2 ATP5MK NAPB RAB3A SKP1 RTN1 DSTN FMN1 SEMA3B YWHAZ TXN COX7B OLFM1 WSB1 LRRC63 NDUFB2 GAP43 PFDN5 HAPLN2 SPARCL1 PLLP ERGIC2 RPL26 CHCHD2 BEX3 UQCRQ CD9 ELOVL5 UQCRH ADHFE1 STMN1 COX6C H3-3B PALM2AKAP2 CHCHD10 ATP10B NDUFV1 KLF6 PAK1 SCG5 ATG14 EFNA1 PGK1 TMSB4X NRCAM NDUFA1 NDUFB9 CLDN11 UQCRB ATP5MC3 SLC25A27 MDH1 DLC1 SUMO2 KLF9 PNN BASP1 COL4A5 MTUS1 EIF1B THY1 CREB5 NRGN NPTX2 TPI1 RPS26 RSRP1 YWHAH SGK1 ATP5PF ZNF10 MGST3 ATP5MJ TUBB2A SLC25A36 SHMT1 SNCB RNASEK CKB BEX4 ATP6V1F RPS27A MOAP1 LRP1B TBCA H2AJ NSF TAGLN3 FAU SNCG PGAM1 LDHB MOG HINT1 ATP6V1G2 COPS8 RNASE1 PKM TSPAN7 TSC22D1

Column: NIHMS1542659-supplement-1542659_Sup_Tabs.xlsx-Table_3-Supplementary_Table_3_Summary_of_DEGs_in_our_transcriptomics_that_encode_molecules_implicated_as_biomarkers_for_AD; NIHMS1542659-supplement-Sup_tab3.xlsx-Table_3-Supplementary_Table_3_Summary_of_DEGs_in_our_transcriptomics_that_encode_molecules_implicated_as_biomarkers_for_AD
Caption: the 5XFAD model in various cell types (Extended Data Fig. 5a–g) independently of TREM2 (**Supplementary Table 1**)
Genes (7): ADCYAP1 SORL1 A2M FTH1 BDNF CHI3L1 NEFL
